Paper: PMC11293442
Gene lists read by software from the paper's tables and supplementary files (Rummagene). Names were converted to human gene symbols, whatever the organism studied; row order is not kept.

Column: rsob.240018.nxml-Table_1-gene
Genes (17): ZC3H15 FXR1 BASP1 RPL38 RPS29 VIM EXOSC6 CALR SEPTIN7 APP SMC3 ACTN4 ACTN2 SEPTIN9 EZR HARS1 RDX
